Source: Rummagene, which extracts columns of genes from supplementary tables. Genes are given as human symbols even where the study used another organism, and not in the table's order.

Genes (2043): A1BG, AAGAB, AAMP, ABCA7, ABCB9, ABCF1, ABHD13, ABHD2, ABI2, ABITRAM, ABRAXAS1, ACAD9, ACADM, ACAP2, ACIN1, ACOT13, ACP1, ACTG1, ACTMAP, ACTN1, ACTN4, ACTR10, ADAM19, ADAR, ADD1, ADIPOR1, ADISSP, ADK, ADRM1, AFF1, AFF4, AFG2A, AFTPH, AGAP4, AGAP6, AGBL5, AGTPBP1, AHCTF1, AHCYL1, AHI1, AHSA1, AIMP1, AKAP13, AKAP17A, AKIRIN1, ALDOA, AMD1, AMY2B, ANAPC10, ANAPC11, ANAPC16, ANKHD1, ANKHD1-EIF4EBP3, ANKRD10, ANKRD13A, ANKRD26, ANKRD27, ANKRD36, ANKRD36B, ANKRD36C, ANKRD46, ANKRD49, ANKZF1, ANP32E, ANXA2, ANXA5, ANXA7, AP2B1, AP2M1, AP2S1, AP3M1, AP3M2, AP3S1, AP4M1, APEH, APEX1, APLP2, APOLD1, APPL1, APTX, AQR, ARCN1, ARF4, ARF6, ARGLU1, ARHGAP12, ARHGAP26, ARHGDIB, ARID4A, ARID4B, ARIH1, ARIH2, ARK2N, ARL17A, ARL2BP, ARL4C, ARL6IP4, ARL6IP5, ARL6IP6, ARLN, ARMC1, ARMC8, ARPC1B, ARPC2, ARPC3, ARPC5, ASAH1, ASCC1, ASPRV1, ATF6, ATG3, ATG4B, ATM, ATP11B, ATP2B1, ATP2B4, ATP5F1A, ATP5F1C, ATP5F1D, ATP5IF1, ATP5MC1, ATP5MC2, ATP5MC3, ATP5ME, ATP5MF, ATP5MJ, ATP5PB, ATP5PD, ATP5PF, ATP6AP1, ATP6AP2, ATP6V0B, ATP6V0D1, ATP6V1B2, ATP6V1D, ATP6V1F, ATP9B, ATR, ATRX, ATXN2, ATXN3, AURKAIP1, AVL9, AZIN1, B3GALNT2, B3GNT4, BABAM1, BACC1, BAG5, BAIAP3, BAZ2B, BBIP1, BBLN, BCAS4, BCCIP, BCL10, BCL2L11, BCL2L2-PABPN1, BCLAF1, BECN1, BICDL1, BIN3, BIRC2, BIRC6, BLOC1S1, BLTP1, BNIP2, BNIP3, BPTF, BRAF, BRAT1, BRD10, BRD2, BRD7, BRD8, BRI3, BRIX1, BRK1, BROX, BRWD1, BSG, BTAF1, BTD, BTG2, BTG3, BUB3, BUD23, BUD31, C11orf58, C11orf98, C14orf119, C14orf39, C15orf40, C18orf32, C19orf53, C1D, C1QBP, C1orf174, C1orf56, C21orf91, C2orf68, C6orf89, CAB39, CALCOCO1, CALCOCO2, CALR, CALU, CAMLG, CAMTA1, CAPN7, CAPRIN1, CAPZA1, CASC3, CASP2, CASP8AP2, CBL, CBLB, CBLL1, CBX1, CBX3, CBX5, CCAR2, CCDC142, CCDC159, CCDC174, CCDC18, CCDC186, CCDC47, CCDC51, CCDC66, CCDC85C, CCDC88A, CCDC88C, CCDC90B, CCDC91, CCNC, CCNH, CCNI, CCNK, CCNT1, CCT3, CCT4, CCT5, CCT6A, CCT7, CCT8, CD37, CD3D, CD44, CD47, CD69, CDC123, CDC23, CDC40, CDC42, CDC42EP3, CDC42SE2, CDC50A, CDC73, CDK11B, CDK2AP2, CDK4, CDK5RAP3, CEACAM21, CEBPZ, CEBPZOS, CELF1, CENPN, CENPX, CEP290, CEP295, CEP43, CEP57, CEP78, CEP85, CEPT1, CETN2, CFAP20, CFDP1, CGGBP1, CHCHD2, CHCHD3, CHCHD7, CHD1, CHD2, CHD4, CHMP1B, CHMP2A, CHMP5, CHMP7, CHORDC1, CHURC1, CHURC1-FNTB, CIAO1, CIAO2B, CIB1, CIMIP2A, CIRBP, CIRSR, CKAP2, CKAP5, CKS2, CLASP2, CLEC16A, CLEC4A, CLIC1, CLINT1, CLK3, CLSPN, CLTA, CLTC, CMC1, CMC2, CMSS1, CMTM6, CNNM3, CNOT1, CNOT2, CNOT7, CNOT9, CNPY2, CNTRL, COA5, COG1, COG2, COG8, COMMD1, COMMD2, COMMD9, COPA, COPB1, COPB2, COPE, COPS5, COPS7B, COPS8, COPS9, COTL1, COX20, COX4I1, COX5A, COX5B, COX6A1, COX7A2, COX7A2L, COX8A, COXFA4, CPD, CPEB1, CPNE1, CPNE3, CPSF6, CRBN, CREB1, CREB3, CRELD2, CRIP1, CRIP2, CRIPT, CRLF3, CRYZL1, CSDE1, CSE1L, CSKMT, CSNK1A1, CSNK1D, CSNK2A1, CSNK2B, CSTB, CTC1, CTDSP2, CTDSPL2, CTNNAL1, CTNNB1, CTR9, CTSB, CUL2, CUL9, CUTA, CWC25, CXCR4, CYB5A, CYB5B, CYB5R1, CYBA, CYBC1, CYC1, CYCS, CYFIP1, CYLD, CYP20A1, CYP2R1, CYSTM1, CYTH1, DAAM1, DAD1, DAGLB, DBNL, DCAF13, DCAF6, DCAF7, DCLRE1C, DCP2, DCTN1, DCTN6, DDAH2, DDB1, DDHD1, DDI2, DDIT3, DDIT4, DDOST, DDX18, DDX21, DDX27, DDX39A, DDX46, DDX47, DDX52, DDX6, DEDD, DEGS1, DEK, DENND10, DENND4A, DENR, DFFA, DGUOK, DHPS, DHX29, DHX36, DHX8, DHX9, DIABLO, DIMT1, DIP2A, DKC1, DLD, DLG1, DMTF1, DMXL1, DNAJA1, DNAJA2, DNAJB1, DNAJB11, DNAJC16, DNAJC17, DNAJC2, DNAJC24, DNAJC9, DNHD1, DNMT1, DNTTIP2, DOP1A, DPAGT1, DPM1, DPM2, DPM3, DPP7, DPP8, DPY30, DR1, DRAP1, DRG1, DSE, DSTN, DYNC1H1, DYNC1LI2, DYNC2I2, DYNLRB1, DYNLT1, E2F5, EAPP, EBP, ECH1, ECHDC1, ECHS1, ECI2, EDARADD, EDEM3, EDF1, EEF1B2, EEF2, EEF2KMT, EEIG1, EHMT2, EID1, EIF1, EIF1AX, EIF1B, EIF2A, EIF2B1, EIF2S1, EIF2S2, EIF2S3, EIF2S3B, EIF3A, EIF3H, EIF3I, EIF3J, EIF3K, EIF4A1, EIF4B, EIF4E3, EIF4EBP2, EIF4G2, EIF4H, EIF5, EIF5A, EIF5AL1, EIF5B, EIF6, ELK4, ELOB, ELOC, ELOF1, ELP1, ELP2, EMC2, EMC9, EMD, EME2, EMG1, ENO3, ENOPH1, ENY2, EP400, EPB41, EPG5, EPM2AIP1, EPRS1, EPS15, ERAP1, ERBB2, ERBB3, ERG28, ERGIC2, ERGIC3, ERH, ERP29, ERP44, ERVK3-1, ESF1, ESRRA, EXOC5, EXOC8, EXOSC3, EXOSC8, EYA3, EZH2, EZR, F11R, FAM107B, FAM120AOS, FAM120B, FAM133B, FAM149B1, FAM185A, FAM209A, FAM32A, FAM50A, FAM91A1, FANCA, FANCD2, FANCI, FAR1, FARP1, FBH1, FBL, FBXL5, FBXO11, FBXO3, FBXO38, FBXO48, FBXW2, FCF1, FDFT1, FGFR1OP2, FH, FKBP11, FKBP1A, FKBP3, FKBP5, FLAD1, FMC1-LUC7L2, FNBP1, FOXP1, FRG1, FRMD8, FRYL, FSD2, FTSJ3, FUBP1, FXR1, FXYD7, FYN, FYRD1, FYTTD1, G2E3, G3BP1, G3BP2, GABARAP, GABPA, GADD45GIP1, GAN, GARIN2, GARRE1, GATAD2B, GBF1, GBP5, GCC1, GCN1, GDF9, GDI1, GDI2, GDPGP1, GFM1, GGA2, GGCX, GGNBP2, GGT1, GHITM, GID8, GIGYF2, GIT2, GLRX2, GLRX3, GLS, GLT8D1, GLYR1, GMFG, GMNN, GNAI2, GNAI3, GNAS, GNL1, GNPTG, GNS, GOLGA4, GOLGA6L9, GOLGA8A, GOLGA8B, GOLGB1, GOLM2, GOLT1B, GON4L, GOT2, GPAA1, GPATCH11, GPATCH2L, GPATCH8, GPBP1, GPHRA, GPHRB, GPN1, GPN3, GPR155, GPS1, GPS2, GRB2, GRPEL1, GRSF1, GSDMB, GSPT1, GTF2A2, GTF2H2, GTF2H2C, GTF2I, GTPBP1, GTPBP4, GUK1, GYG1, H1-0, H1-10, H1-2, H1-3, H2AC20, H2AC25, H2AC6, H2AZ1, H2AZ2, H3-3A, H3-3B, H4C11, H4C12, H4C14, H4C15, H4C3, HACL1, HADHB, HAPSTR1, HARS1, HAT1, HAUS3, HBS1L, HDAC1, HDAC2, HEATR1, HEATR5B, HELZ, HERC1, HERC2, HEXB, HGS, HIGD2A, HK1, HLA-C, HM13, HMGA1, HMGB1, HMGB2, HMGCS1, HMGN1, HMGN3, HNRNPA1, HNRNPA1L2, HNRNPA1L3, HNRNPC, HNRNPCL1, HNRNPD, HNRNPDL, HNRNPF, HNRNPH2, HNRNPK, HNRNPL, HNRNPM, HNRNPU, HOOK2, HPF1, HSDL1, HSP90AB1, HSPA4, HSPA5, HSPA9, HSPB1, HSPD1, HTATSF1, HTT, HUWE1, HYCC1, HYCC2, HYPK, IARS2, ICE1, ICE2, ID2, IDH3B, IDS, IER2, IER3IP1, IFT25, IFT57, IGBP1, IGFLR1, IL6ST, ILF2, ILF3, ILK, IMMP1L, IMMT, IMP3, IMPDH2, ING4, INTS10, INTS11, IQGAP1, IREB2, IRF1, IRF3, IRGM, ISCA2, ISCU, ISG15, IST1, ITCH, ITGB1BP1, ITM2B, JAK1, JOSD1, JUNB, KANSL1, KANTR, KARS1, KATNBL1, KCP, KDELR2, KDM2A, KDM3A, KDM5A, KDM5B, KDSR, KHDC4, KIAA0586, KIAA1191, KIF20B, KIF2A, KIN, KLHDC4, KLHL24, KLHL28, KMT2A, KMT2C, KMT2E, KPNA1, KPNA2, KPNA6, KRAS, KRI1, KRR1, KRT10, KRTCAP2, KTN1, KXD1, LAGE3, LAMA5, LAMP1, LAMTOR2, LAMTOR3, LAMTOR4, LAMTOR5, LAPTM4A, LAPTM5, LARP1, LARP4, LARP4B, LARS1, LBHD1, LCOR, LCP1, LDHA, LDHB, LENG8, LEPROTL1, LINS1, LITAF, LIX1L, LMAN1, LMAN2, LMBR1, LMBRD1, LMNA, LNPEP, LOC102724250, LOC102724594, LOC112694756, LOC122455342, LPIN1, LRIG2, LRPAP1, LRPPRC, LRRC37A, LRRC37A2, LRRC57, LRRC75A, LRRFIP1, LSM10, LSM14A, LSM3, LSM4, LSM5, LSM8, LTA4H, LTN1, LUC7L, LYRM2, LYRM7, LYSET, LYST, MAD2L2, MAGOH, MAMDC4, MAML1, MAP1LC3B2, MAP2K1, MAP3K2, MAP3K3, MAP3K4, MAP4, MAPK1IP1L, MAPK8, MAPKAPK2, MAPRE1, MAPRE2, MARCHF6, MARCHF7, MARCKSL1, MARF1, MARK3, MAST3, MAT2A, MAT2B, MAX, MBNL1, MCL1, MCTS1, MDH2, MDM4, MEA1, MEAF6, MED1, MED13, MED19, MED28, MED4, MED6, METAP1, METTL26, METTL5, MFAP1, MFN1, MFN2, MGST3, MIA3, MICA, MICB, MIEN1, MIF, MIF4GD, MKNK1, MKNK2, MLEC, MLF2, MLX, MMACHC, MMGT1, MMS19, MNAT1, MOB4, MORF4L1, MORF4L2, MPC2, MPLKIP, MPV17, MPV17L2, MRFAP1L1, MROH8, MRPL13, MRPL16, MRPL18, MRPL2, MRPL20, MRPL22, MRPL34, MRPL36, MRPL41, MRPL47, MRPL49, MRPL51, MRPL52, MRPL53, MRPL55, MRPL57, MRPS10, MRPS14, MRPS18C, MRPS23, MRPS25, MRPS27, MRPS31, MRPS5, MRPS6, MRPS7, MRRF, MSMO1, MSN, MT-ATP6, MT-ATP8, MT-CO1, MT-CO2, MT-CO3, MT-CYB, MT-ND1, MT-ND3, MT-ND4, MT-ND6, MT1G, MT1X, MTDH, MTF1, MTF2, MTFR1, MTHFD1, MTHFD2, MTPN, MTRFR, MXI1, MYCBP, MYH9, MYL12A, MYL12B, MYL6B, MYO9A, MYSM1, N4BP2L2, NAA10, NAA15, NAA20, NAA38, NAA50, NABP1, NACA, NAGK, NAIP, NAMPT, NAP1L4, NAPA, NARF, NASP, NAXE, NBEAL1, NBPF10, NBPF11, NBPF14, NBPF19, NBPF20, NBPF26, NBPF8, NBPF9, NCAPD2, NCAPH2, NCBP1, NCBP2, NCBP2AS2, NCK1, NCOA3, NCOA4, NCOR1, NDFIP1, NDUFA13, NDUFA3, NDUFA6, NDUFA7, NDUFAB1, NDUFAF4, NDUFB1, NDUFB11, NDUFB2, NDUFB3, NDUFB4, NDUFB5, NDUFB7, NDUFB8, NDUFC2, NDUFC2-KCTD14, NDUFS2, NDUFS6, NDUFS7, NDUFV3, NECAP1, NEDD1, NEDD8, NEDD8-MDP1, NEK7, NEK9, NELFE, NEMP1, NFAT5, NFATC2IP, NFATC3, NFIA, NGDN, NHLRC2, NHP2, NHSL2, NICOL1, NIFK, NIPA2, NIPAL3, NIT1, NKIRAS2, NKTR, NME1, NMT1, NMT2, NOL8, NOLC1, NOMO1, NOMO2, NOMO3, NONO, NOP16, NOP53, NOP56, NOP58, NOTCH2, NOTCH2NLA, NOTCH2NLC, NPC1, NPEPPS, NPHP3, NPIPA1, NPIPA5, NPIPA7, NPIPA8, NPIPB12, NPIPB13, NPIPB2, NPIPB3, NPIPB4, NPIPB5, NPM1, NPTN, NQO2, NR2C1, NR3C1, NRDC, NRDE2, NRM, NSFL1C, NSL1, NSRP1, NSUN2, NSUN5, NSUN6, NT5C3A, NUB1, NUBP2, NUCB2, NUDC, NUDCD1, NUDCD2, NUDT21, NUDT3, NUP107, NUP160, NUP188, NUP214, NUP58, NUP85, NUP88, NUP98, NUTF2, NXF1, OCIAD1, OCIAD2, ODC1, ODF2L, OGA, OGFOD1, OGT, OPTN, OR4F3, ORC3, ORC4, OSBPL2, OSBPL8, OSBPL9, OSGEP, OSTC, OSTM1, OTUB1, OXA1L, PA2G4, PABPC3, PABPC4, PABPN1, PAFAH1B2, PAFAH1B3, PAG1, PAIP2B, PANK2, PANK3, PARK7, PARP16, PARP6, PBRM1, PCBD2, PCBP1, PCBP2, PCID2, PCM1, PCNA, PCNX2, PCNX3, PCSK7, PCYT1A, PDAP1, PDCD11, PDCD4, PDCD6, PDCD6IP, PDCL3, PDE7A, PDHA1, PDHB, PDIA3, PDK3, PDPK1, PDS5A, PEDS1-UBE2V1, PET100, PEX1, PEX11B, PEX16, PFDN2, PFDN5, PFN1, PGAM1, PGAM4, PGK1, PGRMC2, PHB1, PHB2, PHC3, PHF20, PHIP, PHKB, PHPT1, PHTF2, PHYKPL, PI4KA, PIGF, PIGN, PIGS, PIK3C2A, PIK3CD, PIKFYVE, PIN4, PIP4P1, PITHD1, PITPNA, PITPNB, PITRM1, PJA2, PKD1, PKM, PKN2, PLD3, PLEKHB2, PLLP, PLRG1, PLTP, PLXNB3, PMM2, PMPCB, PMS1, PMS2, PNISR, PNKP, PNN, PNRC2, POLD2, POLE3, POLN, POLR1B, POLR1C, POLR1D, POLR2B, POLR2E, POLR2G, POLR2I, POLR2J, POLR2J2, POLR2J3, POLR2K, POM121, POM121C, POMP, POP5, PPFIA1, PPHLN1, PPIB, PPIP5K2, PPM1G, PPM1K, PPP1CA, PPP1CB, PPP1R10, PPP1R12A, PPP1R15B, PPP1R2, PPP1R2B, PPP1R7, PPP2CA, PPP2R2A, PPP2R5D, PPP3CA, PPP3CB, PPP4R2, PPP4R3B, PPP6C, PPP6R2, PPP6R3, PPT1, PQBP1, PRDX1, PRDX2, PRDX3, PRDX6, PREPL, PRH1, PRICKLE3, PRKAA1, PRKCSH, PRKRA, PRMT1, PRMT2, PRORP, PRP4K, PRPF18, PRPF38B, PRPF39, PRPF40A, PRPF6, PRPF8, PRR19, PRRC1, PRRC2A, PRRC2B, PSAP, PSENEN, PSIP1, PSMA1, PSMA3, PSMA4, PSMA5, PSMA6, PSMA7, PSMB1, PSMB2, PSMB6, PSMB7, PSMC1, PSMC3IP, PSMD1, PSMD10, PSMD12, PSMD2, PSMD4, PSMD5, PSMD6, PSMD8, PSMD9, PSME1, PSME2, PSMF1, PTAR1, PTBP3, PTCD1, PTEN, PTGES3, PTMA, PTP4A1, PTP4A2, PTPN2, PTTG1IP, PUF60, PUM1, PUM2, PUM3, PURA, PWWP3A, QRICH1, R3HDM1, R3HDM2, RAB10, RAB11A, RAB18, RAB1A, RAB21, RAB3D, RAB3GAP1, RAB3GAP2, RAB5B, RAB5C, RAB5IF, RAB6A, RAB8A, RABAC1, RABEP1, RABGAP1, RABGAP1L, RABGGTB, RAC2, RACK1, RAD1, RAD21, RAD51C, RAE1, RALA, RALGAPA1, RALGAPA2, RALY, RAMAC, RAMACL, RAN, RANBP1, RANBP6, RANBP9, RAP1GDS1, RASA1, RASA2, RB1CC1, RBBP7, RBFA, RBIS, RBL2, RBM12, RBM14-RBM4, RBM18, RBM25, RBM26, RBM27, RBM28, RBM34, RBM39, RBM4, RBM42, RBM4B, RBM5, RBM6, RBMX, RBPJ, RC3H1, RCC1, RCN2, RDH11, RECK, RECQL, REL, RELA, RER1, REST, RETREG2, RETSAT, REV1, REX1BD, REXO2, RFC1, RGPD1, RGPD4, RGPD5, RGPD6, RGPD8, RGS2, RHOG, RHOQ, RHOT1, RICTOR, RIF1, RIGI, RIMOC1, RIOK3, RLIM, RMND1, RMND5A, RMND5B, RMP64, RNASEK, RNASET2, RNF111, RNF114, RNF13, RNF145, RNF149, RNF181, RNF213, RNF216, RNF24, RNF34, RNF43, RNF5, RNPC3, RO60, ROMO1, RPA1, RPA2, RPAP3, RPF1, RPL22, RPL37, RPL39L, RPL4, RPL7L1, RPLP0, RPN1, RPP21, RPS19BP1, RPS24, RPS6, RPS8, RRAGA, RRAGC, RRN3, RRP1B, RRP7A, RSF1, RSRC1, RSRC2, RSRP1, RSU1, RTCB, RTF1, RTF2, RTN3, RTTN, RUNX3, RUVBL1, RWDD1, S100A10, S100A6, SACS, SAP18, SAR1B, SARAF, SARNP, SARS1, SAT1, SBDS, SBF2, SBNO1, SCAF11, SCAF4, SCAMP2, SCAMP3, SCOC, SDAD1, SDCBP, SDCCAG8, SDF2, SDF2L1, SDHA, SDHAF2, SDHAF3, SDHB, SEC16A, SEC22C, SEC61A2, SEC61G, SEC62, SEC63, SECISBP2, SEH1L, SEL1L, SELENOF, SELENOH, SELENOS, SELENOT, SEM1, SEMA4D, SENP2, SENP5, SEPHS2, SEPTIN6, SERINC1, SERINC3, SERINC5, SERP1, SERPINB9, SETD2, SETD6, SF1, SF3A1, SF3A3, SF3B1, SF3B2, SF3B3, SF3B4, SFPQ, SFXN1, SIN3A, SIRAL1, SIRAL2, SIRT2, SKIC3, SKP1, SLA2, SLC25A20, SLC25A36, SLC25A39, SLC25A44, SLC25A5, SLC2A14, SLC30A7, SLC35A1, SLC35E1, SLC35E2B, SLC35F2, SLC38A2, SLC39A3, SLC39A6, SLC39A9, SLC60A2, SLC66A3, SLC7A6OS, SLFN5, SLIRP, SLU7, SLX1A, SLX1B, SMAD2, SMARCA2, SMARCA5, SMARCC2, SMARCE1, SMC3, SMC4, SMC5, SMCHD1, SMIM10L1, SMIM12, SMIM14, SMIM30, SNAP23, SNAPC1, SNAPC3, SNRK, SNRNP200, SNRNP27, SNRPA, SNRPA1, SNRPB2, SNRPC, SNRPD1, SNRPD2, SNRPE, SNRPF, SNX1, SNX19, SNX2, SNX22, SOAT1, SOD1, SOD2, SORL1, SPCS2, SPCS3, SPDYE16, SPDYE18, SPDYE2, SPDYE2B, SPDYE3, SPDYE6, SPG7, SPIN1, SPSB3, SPTAN1, SRA1, SRGAP2, SRGAP2B, SRGAP2C, SRGN, SRP19, SRP54, SRP68, SRPK1, SRPK2, SRPRA, SRRM2, SRRT, SRSF11, SRSF3, SRSF9, SS18, SS18L2, SSBP1, SSBP2, SSR1, SSR2, SSR4, ST13, ST3GAL5, STARD3NL, STARD7, STAT1, STAT2, STAT3, STAT4, STIM2, STIP1, STK16, STK17A, STK24, STK38, STK4, STMN1, STRBP, STRN, STT3A, STX2, STX7, STXBP3, STYX, SUB1, SUCLA2, SUCLG1, SUDS3, SUGP2, SUGT1, SULT1A4, SUMF2, SUMO1, SUMO4, SUN1, SUPT16H, SUPT20H, SUPT4H1, SUPT6H, SURF1, SUSD6, SVIP, SYAP1, SYF2, SYNCRIP, SYNGR2, SYT11, TAF10, TAF1D, TAF5, TAF6, TAF7, TAF9, TANK, TAOK1, TAOK3, TAPBP, TARDBP, TASOR2, TATDN1, TAX1BP1, TBC1D15, TBC1D20, TBCA, TBCC, TBCCD1, TBCD, TBCK, TBL1XR1, TC2N, TCF12, TCF7, TCHP, TENT2, TENT4B, TERF1, TES, TEX2, TEX30, TFAM, TFG, TFIP11, TFRC, TGIF2-RAB5IF, TGOLN2, THAP5, THEM4, THG1L, THOC1, THOC7, THUMPD1, THUMPD3, TIAL1, TIGAR, TIMM10, TIMM13, TIMM17A, TIMM17B, TIMM23, TIMM23B, TIMM50, TIMMDC1, TIPARP, TLE4, TM2D1, TM2D3, TM9SF2, TMA7, TMBIM4, TMCO1, TMCO6, TMED10, TMEM107, TMEM120B, TMEM123, TMEM128, TMEM134, TMEM14B, TMEM14C, TMEM160, TMEM161B, TMEM179B, TMEM183A, TMEM191B, TMEM191C, TMEM200B, TMEM205, TMEM219, TMEM223, TMEM229B, TMEM243, TMEM256, TMEM258, TMEM33, TMEM50A, TMEM50B, TMEM97, TMEM9B, TMOD3, TMX2, TNFAIP8, TNPO1, TNRC6B, TNRC6C, TOB1, TOMM20, TOMM70, TOP2A, TOP2B, TOR1AIP2, TOX4, TP53INP1, TPP1, TRA2A, TRA2B, TRAK2, TRAPPC1, TRAPPC2, TRAPPC3, TRAPPC4, TRAPPC5, TRAPPC6A, TRAPPC8, TRDMT1, TRIM38, TRIM52, TRIM56, TRIM74, TRIP11, TRMT10C, TRMT112, TRMT13, TRMT2A, TRMT5, TRNT1, TRPM7, TSC2, TSEN54, TSFM, TSG101, TSLIG1, TSN, TSNAX, TSPAN3, TSPYL1, TSR1, TSR2, TSTD3P, TTC1, TTC14, TTC17, TTC19, TTC3, TTF2, TTN, TUBA1B, TUBB, TUBB3, TUBB4A, TUBB4B, TUG1, TULP4, TUSC2, TUT4, TVP23C, TXN2, TXNDC12, TXNDC16, TXNDC17, TYW1, TYW1B, U2AF1, UBA6, UBAP2L, UBC, UBE2D2, UBE2D3, UBE2F, UBE2H, UBE2L3, UBE2N, UBE2V1, UBE2V2, UBE2W, UBE3C, UBE4A, UBLCP1, UBN1, UBR2, UBR4, UBR5, UBXN4, UFM1, UGGT1, UHMK1, UHRF2, ULK4, UMAD1, UNC45A, UNKL, UPF2, UPF3B, UPK3BL1, UPK3BL2, UQCC3, UQCC4, UQCR11, UQCRC2, UQCRFS1, UQCRH, UQCRHL, UQCRQ, URI1, UROS, USP10, USP14, USP15, USP16, USP3, USP34, USP37, USP39, USP48, USP49, USP7, USP8, USP9Y, UTP11, UTP23, VAMP2, VAMP3, VAPA, VAT1, VCF1, VCP, VDAC2, VDAC3, VIM, VKORC1, VMP1, VPS13A, VPS26A, VPS26C, VPS35, VPS4B, VPS53, VRK1, VRK3, WARS1, WASHC3, WASHC4, WBP11, WBP4, WDFY2, WDR1, WDR19, WDR26, WDR33, WDR36, WDR37, WDR43, WDR45B, WDR54, WDR6, WDR7, WDR70, WDR74, WDR75, WDR82, WDR83, WDR83OS, WNK1, WTAP, XPC, XPO6, XRCC5, XRN2, YIF1A, YIPF4, YME1L1, YPEL5, YTHDC2, YTHDF2, YWHAE, YWHAQ, YWHAZ, YY1, ZBED6, ZBTB25, ZBTB43, ZC3H11A, ZC3H14, ZC3H15, ZCCHC14, ZCCHC17, ZCCHC7, ZDHHC20, ZDHHC6, ZFAND5, ZFAND6, ZFC3H1, ZFP36L1, ZFP36L2, ZMYM2, ZMYM6, ZNF106, ZNF121, ZNF141, ZNF143, ZNF146, ZNF207, ZNF28, ZNF292, ZNF300, ZNF320, ZNF343, ZNF431, ZNF451, ZNF468, ZNF493, ZNF529, ZNF544, ZNF557, ZNF600, ZNF611, ZNF644, ZNF652, ZNF66, ZNF714, ZNF738, ZNF765, ZNF770, ZNF773, ZNF791, ZNF813, ZNF84, ZNF888, ZNF891, ZNF90, ZNG1A, ZNG1B, ZNG1E, ZNRD2, ZZEF1
Column: 41467_2023_44020_MOESM8_ESM.xlsx-markers_MAST_TatPNB-GeneID
Caption: In line with the micro-array data on bulk CD4 T cells (Supplementary Fig. **5**)  Supplementary Data 5

Paper: PMC10728105 (part 2 of 4)
